Paper: PMC5461215
Source: Rummagene, which extracts columns of genes from supplementary tables. Genes are given as human symbols even where the study used another organism, and not in the table's order.

Column: v1.xml-TABLE_II-Target
Genes (18): B3GAT1 CD14 CD163 CD19 CD1C CD27 CD38 CD4 CD69 CD8A FCGR1A FCGR3B IL3RA IL7R ITGAE KLRB1 NCAM1 PTPRC
